Source: Rummagene, which extracts columns of genes from supplementary tables. Genes are given as human symbols even where the study used another organism, and not in the table's order.

Genes (21): ABCC4 ABCG2 APC DLL1 DVL1 GAPDH HES1 HES5 HEY2 LEF1 LRP6 MAML1 MMP10 MMP3 MMP7 MMP9 NOTCH1 NOTCH2 NOTCH3 TWIST1 WNT1
Column: 13008_2025_Article_176.nxml-Table_2-Unnamed_0

Paper: PMC12821172
